Gene lists read by software from the paper's tables and supplementary files (Rummagene). Names were converted to human gene symbols, whatever the organism studied; row order is not kept.

Genes (7): IL13 KLK3 LTB4R NFKB1 PLA2G4C PLCD1 PTGIS
Column: MI2019-4567106.nxml--18Sª
Caption: by another group [14] and which include 92 inflammation-related genes and 4 reference genes (**Table 1**)  92 inflammation-related genes and 4 reference genesCES1IL2RGMC2RPLCB4PTGIRPLA2G10LTB4R

Genes (7): BDKRB1 IL33R ITGAL MAPK14 NOS2 PLCG1 PTGS1
Column: MI2019-4567106.nxml--GAPDHª
Caption: by another group [14] and which include 92 inflammation-related genes and 4 reference genes (**Table 1**)  92 inflammation-related genes and 4 reference genesCES1IL2RGMC2RPLCB4PTGIRPLA2G10LTB4R

Genes (7): BDKRB2 HTR3B ITGAM NR3C1 PDE4A PLCG2 PTGS2
Column: MI2019-4567106.nxml--HPRT1ª
Caption: by another group [14] and which include 92 inflammation-related genes and 4 reference genes (**Table 1**)  92 inflammation-related genes and 4 reference genesCES1IL2RGMC2RPLCB4PTGIRPLA2G10LTB4R

Genes (7): CACNA1C HPGD ITGB1 MAPK1 PDE4B TBXA2R TNFSF13B
Column: MI2019-4567106.nxml--GUSBª
Caption: by another group [14] and which include 92 inflammation-related genes and 4 reference genes (**Table 1**)  92 inflammation-related genes and 4 reference genesCES1IL2RGMC2RPLCB4PTGIRPLA2G10LTB4R

Genes (6): CACNA1D CYSLTR1 HRH1 MAPK3 PDE4C TBXAS1
Column: MI2019-4567106.nxml--A2M
Caption: by another group [14] and which include 92 inflammation-related genes and 4 reference genes (**Table 1**)  92 inflammation-related genes and 4 reference genesCES1IL2RGMC2RPLCB4PTGIRPLA2G10LTB4R

Genes (7): CACNA2D1 HRH2 HRH3 KLK1 MAPK8 PDE4D TNF
Column: MI2019-4567106.nxml--ADRB1
Caption: by another group [14] and which include 92 inflammation-related genes and 4 reference genes (**Table 1**)  92 inflammation-related genes and 4 reference genesCES1IL2RGMC2RPLCB4PTGIRPLA2G10LTB4R

Genes (7): CACNB2 HTR3A KLK2 PLA2G1B PLA2G2D PTAFR TNFRSF1A
Column: MI2019-4567106.nxml--ADRB2
Caption: by another group [14] and which include 92 inflammation-related genes and 4 reference genes (**Table 1**)  92 inflammation-related genes and 4 reference genesCES1IL2RGMC2RPLCB4PTGIRPLA2G10LTB4R

Genes (7): CACNB4 ICAM1 IL1RAPL2 KLKB1 PLA2G2A PTGDR TNFRSF1B
Column: MI2019-4567106.nxml--ALOX12
Caption: by another group [14] and which include 92 inflammation-related genes and 4 reference genes (**Table 1**)  92 inflammation-related genes and 4 reference genesCES1IL2RGMC2RPLCB4PTGIRPLA2G10LTB4R

Genes (7): CASP1 IL1R1 KLK14 KNG1 PLA2G5 PTGER2 VCAM1
Column: MI2019-4567106.nxml--ALOX5
Caption: by another group [14] and which include 92 inflammation-related genes and 4 reference genes (**Table 1**)  92 inflammation-related genes and 4 reference genesCES1IL2RGMC2RPLCB4PTGIRPLA2G10LTB4R

Genes (6): CD40 IL1R2 LTA4H PLCB2 PLCE1 PTGER3
Column: MI2019-4567106.nxml--ANXA1
Caption: by another group [14] and which include 92 inflammation-related genes and 4 reference genes (**Table 1**)  92 inflammation-related genes and 4 reference genesCES1IL2RGMC2RPLCB4PTGIRPLA2G10LTB4R

Genes (7): CD40LG IL2RB KLK15 LTC4S PLA2G7 PLCB3 PTGFR
Column: MI2019-4567106.nxml--ANXA3
Caption: by another group [14] and which include 92 inflammation-related genes and 4 reference genes (**Table 1**)  92 inflammation-related genes and 4 reference genesCES1IL2RGMC2RPLCB4PTGIRPLA2G10LTB4R

Genes (7): CES1 IL2RG LTB4R MC2R PLA2G10 PLCB4 PTGIR
Column: MI2019-4567106.nxml--ANXA5
Caption: by another group [14] and which include 92 inflammation-related genes and 4 reference genes (**Table 1**)  92 inflammation-related genes and 4 reference genesCES1IL2RGMC2RPLCB4PTGIRPLA2G10LTB4R

Paper: PMC6854216
